Gene lists read by software from the paper's tables and supplementary files (Rummagene). Names were converted to human gene symbols, whatever the organism studied; row order is not kept.

Genes (9): ANGPTL4, CDH2, LPL, IGLL1, PAX5, FABP7, SCD, GK, PLIN1
Column: foods-13-02008.nxml-Table_5-Gene

Paper: PMC11241438
